Paper: PMC11812559
Source: Rummagene, which extracts columns of genes from supplementary tables. Genes are given as human symbols even where the study used another organism, and not in the table's order.

Column: jir-18-1899.nxml-Table_1-Disease
Genes (8): TRIM24, TRIM47, ARCN1, TRIM32, TRIM63, TRIM33, TRIM72, TRIM21

Column: jir-18-1899.nxml-Table_1-TRIMs
Genes (5): TRIM32, TRIM37, TRIM16, PPM1A, TRIM33
